Paper: PMC8659629
Source: Rummagene, which extracts columns of genes from supplementary tables. Genes are given as human symbols even where the study used another organism, and not in the table's order.

Column: polymers-13-04147.nxml--Sample_Code
Caption: Jeong et al. method with some modifications, and the reactant composition is shown in **Table 1**  Initial parameters for the synthesis of the films’ preparation and yieldsF1F2F3F4F5F6F7
Genes (5): ATP5PF, F2, F3, F5, F7
